Gene lists read by software from the paper's tables and supplementary files (Rummagene). Names were converted to human gene symbols, whatever the organism studied; row order is not kept.

Genes (7): IMPDH1, PDCD2, PRPF31, RHO, RP1, RP2, RP9
Column: sensors-24-04109.nxml-Table_1-Relay_Pair

Genes (8): ABCA4, CA4, CRB1, PRPF3, PRPF8, RPE65, RPGR, TULP1
Column: sensors-24-04109.nxml-Table_1-Relay_Pair_1

Genes (16): ABCA4, CA4, CRB1, IMPDH1, OFD1, PDCD2, PRPF3, PRPF31, PRPF8, RHO, RP1, RP2, RP9, RPE65, RPGR, TULP1
Column: sensors-24-04109.nxml-Table_5-Relay_Pair

Genes (22): CERKL, CLCC1, CNGB1, DCUN1D1, EYS, FAM161A, FSCN2, GUCA1B, IDH3B, MERTK, NR2E3, NRL, PDE6A, PDE6B, PRCD, PROM1, RGR, SAG, SEMA4A, SNRNP200, TOPORS, USH2A
Column: sensors-24-04109.nxml-Table_5-Relay_Pair_1

Genes (17): ARL6, BEST1, CDHR1, CFAP418, CLRN1, CNGA1, DHDDS, IMPG2, KIZ, MAK, NEK2, PCARE, PDE6G, PRPF4, PRPF6, RDH12, TTC8
Column: sensors-24-04109.nxml-Table_5-Relay_Pair_2

Paper: PMC11243921
